Paper: PMC5910558
Gene lists read by software from the paper's tables and supplementary files (Rummagene). Names were converted to human gene symbols, whatever the organism studied; row order is not kept.

Column: 12864_2018_4660_MOESM4_ESM.xlsx-Table_S2-gene
Caption: In pairwise comparisons between the day **4**  CircRNA transcripts showing significantly altered expression in both locus and sample level analyses. Normalised circRNA and canonical RNA junction read counts in all control sample replicates are shown, together with average abundance ratio (circRNA junction frequency/canonical junction frequency), genomic co-ordinates, and circbase i.d.s where available. The most significant p-values obtained in each group of pair-wise t-tests (sample DE and locus DE) are also shown for each transcript. Analyses in which transcript was identified are indicated as follows; U (untreated), I (IGF-1 treated), B (Both analyses). For details of analysis, see text and methods. (XLSX 115 kb)
Genes (214): MTRF1, FBXL17, TIMMDC1, ZBTB11, RNF34, RHOBTB3, APPL1, PRRC2B, BRWD3, USP34, NPLOC4, KIF16B, TMEM245, MTO1, BMP2K, ERI3, THADA, VMP1, KLHL7, LYPLA1, VPS33B, ILRUN, PKN2, BIRC6, EMC2, SQLE, BNIP3L, RSF1, TBCD, PDHX, EEF1AKMT1, TASOR, MINDY3, MAN1A2, HMGCS1, CLASP1, SPIDR, BRWD1, GMPS, CDC73, ASXL1, STX6, HECTD1, DAGLB, HROB, USP48, DOP1B, CNOT7, XPR1, NDUFS1, ANKRA2, PGAP1, CAPRIN1, MED12L, FARP2, FGGY, RREB1, LMBR1, MIB1, TUT7, ECPAS, UIMC1, ATM, SNX11, ANKRD17, DYNC1H1, SCFD1, PHKB, FNDC3A, INTS6L, RHOT1, XPO1, TNKS2, TDG, TNRC6B, SPAG9, PMPCB, KIAA0319L, UBE4B, TRIP12, FCHO2, QSER1, ANKHD1-EIF4EBP3, RNF10, MRPS35, COG2, ATXN2, UGGT2, FTO, EXOSC10, TRIM35, MDM2, EPB41L5, PPP4R1, AATF, FNDC3B, IGSF1, ATAD2B, HUWE1, FADS1, PICALM, RNF138, SELENOI, RAD23B, PRUNE1, POC1B, UBAP2, UBXN2A, SNX27, IBTK, SCAP, CCDC90B, NCOA2, SLC9D1, RYK, SHPRH, FGD4, SHQ1, N4BP2L2, TCEA1, TTBK2, VTI1A, CRBN, SMARCC1, TRIM33, GTF2F2, FARS2, FMC1-LUC7L2, UBXN7, ATG4C, RBBP7, ATP9B, ORC4, PRRC2C, RBBP4, ACBD6, DDI2, OGDH, TMEM184B, ARCN1, EHMT1, STK39, SENP6, ZNF652, AP1G1, BARD1, HPS5, ROCK1, LONP2, UBQLN1, CTNNA1, OGA, ATP5F1C, G3BP1, UTP18, CCNY, HTT, ZNF800, METTL6, ESYT2, FOXJ3, RBM23, AGTPBP1, PEX13, ASAP1, REV1, SLF2, REPS1, TMEM209, STX18, TMEM165, MAPDA, ZC3H6, KMT2C, PUM2, MEMO1, ETFA, GFM2, RHBDD1, CASP8AP2, DHTKD1, MBOAT2, NUP98, CARHSP1, SNX25, PAFAH1B2, HNRNPLL, TBCEL, GRHPR, TANGO6, STRN3, TTLL5, LTN1, CLNS1A, BBS9, FXR1, TENM3, PCCA, USP6NL, ATP11C, ANKS6, KATNA1, ALG9, PLEKHM1, ME2, GDI2, SRBD1, METTL9, PPWD1, RBM27, POLI, GLI3, RSRC1, DDX6

Column: 12864_2018_4660_MOESM2_ESM.xlsx-E-control_v_igf_day_45-Gene
Caption: sensory perception of light stimulus, and structural constituent of the eye lens, Additional file **2**  a-d. Gene Ontology analyses showing over and under-represented gene ontologies (biological process and molecular function) in genes differentially expressed between untreated time-points. Analyses were performed using the Panther classification system [73], with a Bonferroni correction for multiple testing. e. Genes differentially expressed between IGF-1 treated and untreated samples. List includes genes identified by comparision at each timepoint, and an all v all comparison. No significant genes were identified in the day 90 analysis. (XLSX 50 kb)
Genes (28): ATN1, SLC5A3, APCDD1, NDNF, WNT2B, TACR3, FGF16, CCDC40, TSPYL2, HECTD4, VWA5B1, DGKK, FRMPD3, SLC35G6, KCNH5, PCLO, DNAH2, FEZF1, KRTDAP, ALAS2, IRS4, NR4A2, SHANK1, EPHA8, ARHGAP20, C2CD4B, LIN28A, DNAH10
